Source: Rummagene, which extracts columns of genes from supplementary tables. Genes are given as human symbols even where the study used another organism, and not in the table's order.

Genes (3): KCNH2, KCNQ1, SCN5A
Column: Table1.docx-0-Gene

Paper: PMC10213876
